Gene lists read by software from the paper's tables and supplementary files (Rummagene). Names were converted to human gene symbols, whatever the organism studied; row order is not kept.

Genes (7): ATP5PF F10 F11 F12 F2 F3 F7
Column: pharmaceutics-14-00220.nxml--Code; pharmaceutics-14-00220.nxml--Formulation
Caption: kinetic models. The determination coefficient (r2) values for the different models are presented in **Table 2**  Kinetics of DEX release from different in situ gel formulations according to different kinetic modelsZero-OrderF2F3F6F7F10F11F12

Paper: PMC8878141
